Paper: PMC9738797
Gene lists read by software from the paper's tables and supplementary files (Rummagene). Names were converted to human gene symbols, whatever the organism studied; row order is not kept.

Column: cancers-14-05980.nxml--18_miRNA_Targets_Extracted
Caption: of a core network of 10 mRNA targets and 28 miRNAs related to LINC01087 (**Table 3**)  LINC01087-miRNA-mRNA network identified in the present studyhsa-miR-7-5pEFNA5HOOK3IQCGMYOZ3PCP4L1PLAG1POLISLC2A3SNRPA1
Genes (9): DRC9 EFNA5 HOOK3 MYOZ3 PCP4L1 PLAG1 POLI SLC2A3 SNRPA1
